Source: Rummagene, which extracts columns of genes from supplementary tables. Genes are given as human symbols even where the study used another organism, and not in the table's order.

Genes (41): ATP6V0A1 ATP6V0A2 ATP6V0A4 ATP6V0B ATP6V0C ATP6V0D1 ATP6V0D2 ATP6V0E1 ATP6V0E2 ATP6V1A ATP6V1B1 ATP6V1B2 ATP6V1C1 ATP6V1C2 ATP6V1D ATP6V1E1 ATP6V1E2 ATP6V1F ATP6V1G1 ATP6V1G2 ATP6V1G3 ATP6V1H FLCN LAMTOR1 LAMTOR2 LAMTOR3 LAMTOR4 LAMTOR5 MIOS MLST8 NPRL2 NPRL3 RHEB RPTOR SEC13 TBC1D7 TCIRG1 TSC1 TSC2 WDR24 WDR59
Column: fncel-13-00115.nxml--Protein
Caption: curations of multiple palmitoyl-proteomic studies revealed that numerous mTOR pathway components are potentially palmitoylated (**Table 1**)  Mechanistic target of rapamycin (mTORC1) signaling proteins in palmitoyl-proteomic databasesSEC13SEH1WDR24WDR59MIOSDEPD5NPRL2NPRL3mTORLST8RPTORDPTORLAMTOR1LAMTOR2LAMTOR3LAMTOR4LAMTOR5RagARagBRagCRagDATP6V0A1ATP6V0A2ATP6V0A3ATP6V0A4ATP6V0BATP6V0CATP6V0D1ATP6V0D2ATP6V0E1ATP6V0E2ATP6V1A1ATP6V1B1ATP6V1B2ATP6V1C1ATP6V1C2ATP6V1DATP6V1E1ATP6V1E2ATP6V1FATP6V1G1ATP6V1G2ATP6V1G3ATP6V1HTSC1TSC2TBC1D7FLCNRHEB

Paper: PMC6454084
